Paper: PMC7600381
Gene lists read by software from the paper's tables and supplementary files (Rummagene). Names were converted to human gene symbols, whatever the organism studied; row order is not kept.

Column: cancers-12-02848.nxml--Protein
Caption: ubiquitin-like metabolism proteins directly associated with DNA damage bypass are deregulated in various cancers (**Table 1**)  Many proteins that bind to and metabolize ubiquitin and ubiquitin-like proteins in the DNA damage response are deregulated or mutated in cancersPol ηPol ιPol κRev1PCNARad18HLTFATAD5SPRTNUSP1USP7USP10NEDP1ISG15NEDD8
Genes (10): ATAD5, HLTF, ISG15, NEDD8, PCNA, SENP8, SPRTN, USP1, USP10, USP7
